Paper: PMC9554977
Source: Rummagene, which extracts columns of genes from supplementary tables. Genes are given as human symbols even where the study used another organism, and not in the table's order.

Column: 12935_2022_2734_MOESM2_ESM.docx-0-Description; 12935_2022_2734_MOESM3_ESM.docx-0-Gene_markers
Caption: evaluated by the NanoDrop ™ 1000 Spectrophotometer (Thermo Fisher, USA) with the acceptance of OD**2**  Additional file 2: Table S2. The primers of qPCR assay to detect the transcriptional expression of gene markers within STING pathway in HCC
Genes (16): CGAS DDX41 DTX4 IFI16 IRF3 MRE11 NLRC3 NLRP4 PRKDC STAT6 STING1 TBK1 TREX1 TRIM21 XRCC5 XRCC6

Column: 12935_2022_Article_2734.nxml--Genes
Caption: correlation values in the TIMER database. The results indicated a strong correlation between SYK, ZC3HAV**1**  The correlation of sixteen immune-related gene markers and immune cell infiltration within various subtypes in the HCC cohort from TCGA databaseRSYKZC3HAV1LYNHCKVAV1PIK3CACSKNCK1CD86PPP3CATANKFGFR1CBLCYBBRHOACBLB
Genes (16): CBL CBLB CD86 CSK CYBB FGFR1 HCK LYN NCK1 PIK3CA PPP3CA RHOA SYK TANK VAV1 ZC3HAV1
